Gene lists read by software from the paper's tables and supplementary files (Rummagene). Names were converted to human gene symbols, whatever the organism studied; row order is not kept.

Genes (20): VCAN, IL6, ACE, JDP2, SOX17, SERPINA3, COL3A1, LOX, ENG, COL1A2, ADAMTS2, WWOX, ELN, UBR3, MMP2, NOS3, LIMK1, RNF213, PRDM9, HSPG2
Column: v1.xml-Table_2-Gene

Paper: PMC6829066
